Paper: PMC12030869
Source: Rummagene, which extracts columns of genes from supplementary tables. Genes are given as human symbols even where the study used another organism, and not in the table's order.

Column: vetsci-12-00350.nxml-Table_1-Gene
Genes (15): ACSL4 ALOX12 FTH1 GAPDH GPX4 HMOX1 IL6 KEAP1 LPCAT3 NFE2L2 NQO1 PTGS2 SLC40A1 SOD1 TFRC
